Gene lists read by software from the paper's tables and supplementary files (Rummagene). Names were converted to human gene symbols, whatever the organism studied; row order is not kept.

Genes (6): NAGK MCEE MPHOSPH10 ZNF638 CLEC4F DYSF
Column: ijms-25-03803.nxml-Table_1-Regulated_Gene

Genes (10): PGK1 ALDOA LDHB NAGK TPI1 PGAM1 MDH1 PKM ENO1 GAPDH
Column: ijms-25-03803.nxml-Table_5-Gene

Paper: PMC11011344
